Paper: PMC2583248
Source: Rummagene, which extracts columns of genes from supplementary tables. Genes are given as human symbols even where the study used another organism, and not in the table's order.

Column: v1.xml-Table_2-Gene
Genes (6): FGFR2, HCN1, POU5F1B, ITGA2, MAP3K1, LSP1
